Source: Rummagene, which extracts columns of genes from supplementary tables. Genes are given as human symbols even where the study used another organism, and not in the table's order.

Genes (156): AGFG1 AKAP6 ALAS1 ALMS1 AMIGO3 AMT ANKK1 APEH APOBR ARFGEF2 ARHGAP27 ARHGEF15 ARL17A ARL17B ARMH3 ATP2A1 ATXN2L AURKB BAP1 BLOC1S2 BORCS6 BSN CAB39L CAMKV CD19 CDADC1 CDHR4 CHADL CHUK CLN3 COL16A1 CRHR1 CRIP3 CSE1L CTC1 CUL9 CWF19L1 DAG1 DDX27 DNAH1 DNPH1 DRD2 EIF3C EIF3CL EP300 ERLIN1 EXOC4 EXT1 FANCL FGF8 FHIP1A FOXO3 GADD45G GATB GLT8D1 GLYCTK GMPPB GNAT1 GNL3 GPX1 GRIN2A HCRTR1 HPS6 IL27 INKA1 IP6K1 ITIH1 ITIH3 ITIH4 KANSL1 KCNIP2 L3MBTL2 LRRC37A LRRC37A2 MAPT MEF2C MON1A MST1 MST1R MUSTN1 NAT8 NCF2 NEK4 NICN1 NISCH NMNAT2 NPIPB6 NPIPB7 NPIPB8 NPIPB9 NPM3 NSF NT5DC2 NUPR1 OGA PBRM1 PDS5A PEF1 PER1 PFAS PHF7 PKD2L1 PLEKHA1 PLEKHM1 PPM1M PREX1 PTK7 RABEP2 RANGAP1 RANGRF RBM5 RBM6 RFT1 RHOA RNF123 SEMA3F SEMA3G SFMBT1 SGCZ SGF29 SH2B1 SLC22A7 SLC25A35 SMG7 SPCS1 SPPL2C SRF STAB1 STAU1 STH STIMATE STIMATE-MUSTN1 SULT1A1 SULT1A2 TBC1D5 TCTA THSD7B TLR9 TMEM107 TMEM170B TRAIP TSNARE1 TTBK1 TTC12 TUFM TWF2 UBA7 UBE2E1 UQCC5 USP4 VAMP2 VRK2 WDR82 WNT3 ZC3H7B ZNFX1
Column: 10519_2025_10214_MOESM2_ESM.xlsx-Table_7-Supplemental_Table_7_Identified_genes_for_the_GWAS_of_the_common_EF_factor; 10519_2025_10214_MOESM2_ESM.xlsx-Table_7-Unnamed_1

Genes (157): AGFG1 AKAP6 ALAS1 ALMS1 AMIGO3 AMT ANKK1 APEH APOBR ARFGEF2 ARHGAP27 ARHGEF15 ARL17A ARL17B ARMH3 ATP2A1 ATXN2L AURKB BAP1 BLOC1S2 BORCS6 BSN CAB39L CAMKV CD19 CDADC1 CDHR4 CHADL CHUK CLN3 COL16A1 CRHR1 CRIP3 CSE1L CTC1 CUL9 CWF19L1 DAG1 DDX27 DNAH1 DNPH1 DRD2 EIF3C EIF3CL EP300 ERLIN1 EXOC4 EXT1 FANCL FGF8 FHIP1A FNDC3A FOXO3 GADD45G GATB GLT8D1 GLYCTK GMPPB GNAT1 GNL3 GPX1 GRIN2A HCRTR1 HPS6 IL27 INKA1 IP6K1 ITIH1 ITIH3 ITIH4 KANSL1 KCNIP2 L3MBTL2 LRRC37A LRRC37A2 MAPT MEF2C MON1A MST1 MST1R MUSTN1 NAT8 NCF2 NEK4 NICN1 NISCH NMNAT2 NPIPB6 NPIPB7 NPIPB8 NPIPB9 NPM3 NSF NT5DC2 NUPR1 OGA PBRM1 PDS5A PEF1 PER1 PFAS PHF7 PKD2L1 PLEKHA1 PLEKHM1 PPM1M PREX1 PTK7 RABEP2 RANGAP1 RANGRF RBM5 RBM6 RFT1 RHOA RNF123 SEMA3F SEMA3G SFMBT1 SGCZ SGF29 SH2B1 SLC22A7 SLC25A35 SMG7 SPCS1 SPPL2C SRF STAB1 STAU1 STH STIMATE STIMATE-MUSTN1 SULT1A1 SULT1A2 TBC1D5 TCTA THSD7B TLR9 TMEM107 TMEM170B TRAIP TSNARE1 TTBK1 TTC12 TUFM TWF2 UBA7 UBE2E1 UQCC5 USP4 VAMP2 VRK2 WDR82 WNT3 ZC3H7B ZNFX1
Column: 10519_2025_10214_MOESM2_ESM.xlsx-Table_7-Unnamed_8

Genes (22): AGFG1 AKAP6 ARHGEF15 AURKB BORCS6 CTC1 EXT1 FHIP1A FOXO3 GATB MON1A NCF2 NMNAT2 PDS5A PER1 PFAS RANGRF SGCZ SLC25A35 SMG7 TMEM107 VAMP2
Column: 10519_2025_10214_MOESM2_ESM.xlsx-Table_8-Supplemental_Table_8_Identified_genes_for_the_GWAS_of_the_common_EF_factor_not_found_in_previous_EF_GWAS; 10519_2025_10214_MOESM2_ESM.xlsx-Table_8-Unnamed_1

Genes (23): AGFG1 AKAP6 ARHGEF15 AURKB BORCS6 CTC1 EXT1 FHIP1A FNDC3A FOXO3 GATB MON1A NCF2 NMNAT2 PDS5A PER1 PFAS RANGRF SGCZ SLC25A35 SMG7 TMEM107 VAMP2
Column: 10519_2025_10214_MOESM2_ESM.xlsx-Table_8-Unnamed_8

Genes (99): AKAP6 ALAS1 ALMS1 AMT ANKK1 APEH ARFGEF2 ARHGAP27 ATP2A1 ATXN2L BLOC1S2 BSN CAB39L CAMKV CDADC1 CHADL CHUK CLN3 COL16A1 CSE1L CTC1 CUL9 CWF19L1 DAG1 DDX27 DRD2 EIF3C EIF3CL EP300 ERLIN1 EXOC4 EXT1 FANCL FHIP1A FOXO3 GLT8D1 GLYCTK GNAT1 GNL3 GPX1 GRIN2A HCRTR1 IL27 IP6K1 ITIH1 ITIH3 ITIH4 MEF2C MON1A MST1 MST1R NAT8 NEK4 NISCH NMNAT2 NPIPB8 NT5DC2 PBRM1 PDS5A PEF1 PFAS PHF7 PLEKHA1 PLEKHM1 PREX1 RABEP2 RANGAP1 RBM5 RBM6 RFT1 RHOA RNF123 SEMA3F SEMA3G SFMBT1 SGCZ SH2B1 SPCS1 STAB1 STAU1 SULT1A1 TBC1D5 TCTA THSD7B TLR9 TMEM107 TMEM170B TRAIP TSNARE1 TTBK1 TUFM TWF2 UBA7 UQCC5 VRK2 WDR82 WNT3 ZC3H7B ZNFX1
Column: 10519_2025_10214_MOESM2_ESM.xlsx-Table_9-Supplemental_Table_9_GWAS_Catalog_mappings_for_genes_for_the_GWAS_of_the_common_EF_factor; 10519_2025_10214_MOESM2_ESM.xlsx-Table_9-Unnamed_1; 10519_2025_10214_MOESM2_ESM.xlsx-Table_9-Unnamed_2

Genes (83): AKAP6 ALMS1 AMT ANKK1 APEH APOBR ARFGEF2 ARHGAP27 ATP2A1 ATXN2L BSN CAB39L CAMKV CHADL CHUK COL16A1 CSE1L CTC1 CUL9 DAG1 DDX27 DRD2 EP300 ERLIN1 EXOC4 FANCL FOXO3 GLT8D1 GNL3 GOSR2 GPX1 HCRTR1 IL27 IP6K1 IP6K2 ITIH1 ITIH3 ITIH4 LRGUK MAPT MEF2C MST1 NAT8 NEK4 NMNAT2 NPAS3 NT5DC2 PBRM1 PEF1 PLEKHA1 PLEKHM1 PREX1 RABEP2 RANGAP1 RBM6 RFT1 RNF123 SEMA3F SFMBT1 SGCZ SH2B1 SPCS1 STAB1 STAU1 SULT1A1 TBC1D5 TCTA THSD7B TLR9 TMEM107 TMEM170B TMPRSS5 TNNC1 TRAIP TSNARE1 TTBK1 TUFM VRK2 WDR82 WNT3 XPNPEP3 ZC3H7B ZNFX1
Column: 10519_2025_10214_MOESM2_ESM.xlsx-Table_9-Unnamed_30

Genes (97): AKAP6 ALAS1 ALMS1 AMT ANKK1 APEH ARFGEF2 ARHGAP27 ATP2A1 ATXN2L BLOC1S2 BSN CAB39L CAMKV CDADC1 CHADL CHUK CLN3 COL16A1 CSE1L CTC1 CUL9 CWF19L1 DAG1 DDX27 DRD2 EIF3C EIF3CL EP300 ERLIN1 EXOC4 EXT1 FANCL FOXO3 GLT8D1 GLYCTK GNAT1 GNL3 GPX1 GRIN2A HCRTR1 IL27 IP6K1 ITIH1 ITIH3 ITIH4 MEF2C MON1A MST1 MST1R NAT8 NEK4 NISCH NMNAT2 NPIPB8 NT5DC2 PBRM1 PDS5A PEF1 PFAS PHF7 PLEKHA1 PREX1 RABEP2 RANGAP1 RBM5 RBM6 RFT1 RHOA RNF123 SEMA3F SEMA3G SFMBT1 SGCZ SH2B1 SPCS1 STAB1 STAU1 SULT1A1 TBC1D5 TCTA THSD7B TLR9 TMEM107 TMEM170B TRAIP TSNARE1 TTBK1 TUFM TWF2 UBA7 UQCC5 VRK2 WDR82 WNT3 ZC3H7B ZNFX1
Column: 10519_2025_10214_MOESM2_ESM.xlsx-Table_9-Unnamed_33

Genes (11): AKAP6 CTC1 EXT1 FHIP1A FOXO3 MON1A NMNAT2 PDS5A PFAS SGCZ TMEM107
Column: 10519_2025_10214_MOESM2_ESM.xlsx-Table_10-Supplemental_Table_10_GWAS_Catalog_mappings_for_genes_for_the_GWAS_of_the_common_EF_factor_not_found_in_previous_EF_GWAS; 10519_2025_10214_MOESM2_ESM.xlsx-Table_10-Unnamed_2; 10519_2025_10214_MOESM2_ESM.xlsx-Table_10-Unnamed_3

Genes (10): AKAP6 CTC1 EXT1 FOXO3 MON1A NMNAT2 PDS5A PFAS SGCZ TMEM107
Column: 10519_2025_10214_MOESM2_ESM.xlsx-Table_10-Unnamed_34

Genes (12): ARFGEF2 CPT2 CSE1L CZIB DDX27 LRMDA LRP8 MAGOH PCSK5 SATB2 STAU1 ZNFX1
Column: 10519_2025_10214_MOESM2_ESM.xlsx-Table_17-Supplemental_Table_17_Identified_genes_for_the_GWAS_of_the_working_memory_factor; 10519_2025_10214_MOESM2_ESM.xlsx-Table_17-Unnamed_1

Genes (13): ARFGEF2 CPT2 CSE1L CZIB DDX27 FNDC3A LRMDA LRP8 MAGOH PCSK5 SATB2 STAU1 ZNFX1
Column: 10519_2025_10214_MOESM2_ESM.xlsx-Table_17-Unnamed_8

Genes (7): CPT2 CZIB LRMDA LRP8 MAGOH PCSK5 SATB2
Column: 10519_2025_10214_MOESM2_ESM.xlsx-Table_18-Supplemental_Table_18_Identified_genes_for_the_GWAS_of_the_working_memory_factor_not_found_in_previous_EF_GWAS; 10519_2025_10214_MOESM2_ESM.xlsx-Table_18-Unnamed_1

Genes (8): CPT2 CZIB FNDC3A LRMDA LRP8 MAGOH PCSK5 SATB2
Column: 10519_2025_10214_MOESM2_ESM.xlsx-Table_18-Unnamed_8

Genes (6): ARFGEF2 CSE1L DDX27 LRP8 STAU1 ZNFX1
Column: 10519_2025_10214_MOESM2_ESM.xlsx-Table_19-Supplemental_Table_19_GWAS_Catalog_mappings_for_genes_for_the_GWAS_of_the_working_memory_factor; 10519_2025_10214_MOESM2_ESM.xlsx-Table_19-Unnamed_1; 10519_2025_10214_MOESM2_ESM.xlsx-Table_19-Unnamed_2; 10519_2025_10214_MOESM2_ESM.xlsx-Table_19-Unnamed_33

Genes (7): ARFGEF2 CPT2 CSE1L DDX27 LRP8 STAU1 ZNFX1
Column: 10519_2025_10214_MOESM2_ESM.xlsx-Table_19-Unnamed_30

Paper: PMC11882726
